Paper: PMC4736720
Source: Rummagene, which extracts columns of genes from supplementary tables. Genes are given as human symbols even where the study used another organism, and not in the table's order.

Column: v1.xml-TABLE_I-Gene_symbol
Genes (11): CDH10 CDH12 CDH18 CDH6 CDH9 CTNND2 MARCHF6 NPR3 SEMA5A SLC6A3 TERT
